Gene lists read by software from the paper's tables and supplementary files (Rummagene). Names were converted to human gene symbols, whatever the organism studied; row order is not kept.

Genes (2143): PCDH9 CEND1 MED31 MAN1C1 ETFB MGST3 ANTXR2 NFE2L3 SPRING1 IRGQ DMRTA2 KLHDC8A SLC7A7 TIMCC NDUFAF2 COL6A3 GTF2H2C CELSR2 MYL12B CPNE2 CHRNA9 WNT5B UNC5B CADM3 DOK6 RNF130 RPL17 RPS16 SRPX2 SPP1 GEN1 KDM5A MTTP UBE2D3 THEM4 RUVBL2 TNIK GOLGA3 FLOT1 CHSY1 TSKU PDGFD PDGFB CLMB ROBO3 PPIL6 GALNT6 PABPC4L CHD3 EXOSC9 AGBL5 PSME3IP1 TRIP4 SYNJ2 ASS1 PDGFRB HSPA4L SLCO5A1 RPS6KA5 TNNI3K GADD45A CCNT2 RGL2 HHAT PANK2 PHLDA3 SVBP GORASP2 PDIK1L MIPEP COL16A1 CYFIP1 CCNI GALNT7 ALDH3A1 RAPH1 PRELID1 MICOS10 ZNF304 IQCK CLDND1 KATNB1 CLCN2 USP27X TPRKB ZMAT4 TMA7 DDR2 RIMS3 CACNG4 MRPS10 YPEL1 TNFRSF1A GOT2 FIBCD1 MYBL2 MCUR1 POP5 ANAPC11 LIMD1 NPM1 DARS1 SCN8A WDR45B PSMB4 MRPS27 STAG1 KCNJ3 RAB8B SMIM15 PTPRU MCFD2 GABARAPL2 VCF2 SH2B3 ZNF480 SPAG4 CAVIN2 TCEA1 SRGAP3 NAT16 LMAN2L RPL34 SPOPL TMEM233 RARRES1 TLE3 CCDC47 SOX13 ATN1 DCAF6 BDKRB1 CNKSR2 TXNDC9 PSMB1 SEZ6L2 SCD5 TSPAN13 FBXO32 PCSK1N TMEM214 NHERF2 TAF1B UQCR11 DUSP5 CMPK1 SLC44A3 COX4I1 MAP3K7 SEMA4F TNFSF9 PNPO SMYD3 RPRM SALL4 FBXO5 PRXL2A UBA1 NDUFV3 CMC2 MGME1 CROT MPHOSPH6 MYL9 RNF180 GRM4 SELENOM CSTF2T CA11 IFT38 SLFN12 HOXD9 RPS2 TSPYL1 CFAP263 MCCC2 SYNGR1 SYPL1 SPATA13 ZNF790 CLK4 ZNF436 ARPP21 KIN PIK3C2B EBF1 SHISA9 MAP4K3 GABBR2 ZNF496 STX16 MILR1 PDAP1 FBXO17 ZFAND2B SLC25A35 ACAT1 DNMBP DNAJB14 PPP1R14C PCDHB15 THRB HPS1 SLCO2A1 STMP1 OXSM ECI2 EFNA1 MT-ND6 RPS14 RETREG1 PML ENDOG PRKG1 LRRC10B TFPI2 CHRNB1 HSBP1 PRDX4 EHBP1L1 CXCL16 CNIH1 GDF5 ARL4A EID2 KIAA0040 MITF WAS CCDC127 TOX MRRF CFAP97 ZNF644 WBP1L ICE1 BACH2 GMNN PLSCR3 SOX9 CDON SERINC5 INTS13 TACO1 NADSYN1 CFH SNRNP200 BRD4 PTX3 EYA1 ASAP2 FOSL2 NRARP LRRK1 MAOB MAP4K4 PNMA6A ATP6AP2 NIPSNAP2 TMEM200C PDE8A CD55 NEBL TGFBR1 ACADM ZSCAN1 NPHP4 TMEM38A CCL2 COA8 ZNF514 CD81 SCAMP2 BTBD19 MT-ND3 PLPP1 MRPS21 PLEKHG2 ZNF622 CCDC142 THOC3 SLC35F1 GCNT4 KRCC1 ZFP62 CCDC120 CREB3L2 CREB3L4 BMP4 ALKAL2 PPA2 KCND3 SOD3 SULF2 CNDP2 PXYLP1 NKD2 FAM219B CNR1 FOXP2 TICRR LRBA LMBRD2 TBCA TFPI ANTXR1 HS3ST3A1 HOMEZ ZNF761 ASB3 SOX30 OXA1L WNK1 FGFBP3 PCDH17 BAG6 GALM EPHA5 CCT6B ICAM1 MYBPH PTPRZ1 GSE1 DEPDC7 BCKDHA CAPS WDR13 DDAH2 MYO5C C14orf132 TENM2 FHIP2A RACK1 STAM2 ADIPOR2 TNFRSF10B NTRK2 RHBDL3 MED7 ARFIP1 DNPH1 LIPG RAB7B SERTAD2 ARHGEF2 WDR41 BEGAIN FRG1 PHRF1 LSM10 SLC27A5 STOX2 TNNT1 ITPR2 RXRB ST8SIA2 RBBP7 LMBR1 EN2 UTP11 BRWD1 PIPOX PDCD6 ZNF469 POU2F2 ABCA3 KLF7 DECR1 FAM156B TP73 COQ2 SFMBT2 AK6 DCC STX1A TMEM120B NINL MIF4GD PRKCZ PLLP CIPC TUBA1A ARL6IP6 UBE2T MRPL50 CDK5RAP2 TPPP3 DUSP7 IDH3B EGR3 TRAPPC10 MT-CO2 KIAA1191 GUCY1B1 ST8SIA1 ZNF365 GEMIN5 ZBTB16 SHISAL1 BTBD7 TEPSIN EDEM3 VPS8 PARP6 CDC42EP3 JAZF1 RALGDS CDH2 TRIM44 MRPS24 ROCK2 MEIS2 ZNF536 NACC2 NPR2 FNBP1 PCDHB7 SGCD SMIM10L2A PRSS35 SEL1L3 ELAC1 CDK12 ATP6V1A DCDC2 PRPF40B UQCRC2 OXTR ZNF714 SLC43A3 SACK1H BEX1 SCG2 USP49 CREB3L1 HLX ZNF91 GLIS3 RPE MRPS33 ARSI RPS5 MRPS2 TIMM50 TJP1 ADNP ZNF676 RAB36 NDUFS6 PCYT1B PHPT1 CHRM3 DENND5B BMI1 CHTF8 CSK NPAT STRADB TMEM117 TGFBI DPF1 CTSO MED6 NMNAT1 SYT11 COL27A1 NDUFV2 TM4SF1 ANXA1 SELENBP1 CHCHD10 CENPX TSPOAP1 TSHZ1 EYA3 SLFN11 RIN2 TRIM4 LETM1 SLC35B4 FASTKD4 GRIK2 TPST2 CCDC88A CXCL1 GPR158 MOB3B RHOF ATP6V1E2 SFXN1 FAM43B ZNF362 GDAP1 NLGN4X SLC7A3 ATOX1 GRB10 PLEKHG4B HEY1 ELFN1 FLT1 BMP1 SLC25A33 SMOX ZNF331 ZNF346 CX3CL1 ABCF1 ILDR2 B9D2 TMED2 CIITA DEPP1 MSANTD3 OTUD7A CSNK1D GAPDH PTBP2 SLC1A3 TFDP2 PODXL NABP1 STEAP3 ERGIC1 BTG2 TRAFD1 RBM47 TMEM221 SETD1A DIPK2A GRSF1 AFAP1L2 KATNBL1 IL15RA PAFAH2 FNDC3B TROAP MTCH2 PTPRG TPM4 ARVCF MAOA CDC42 ADAM19 AGBL3 NDUFS3 INSM1 MINAR1 OGFOD3 BUD23 EGF MEIS3 ECH1 C5orf24 TXNDC15 SLC35H1 CASK ACP6 LRRC24 YWHAG TMEM230 LRRIQ1 TXNIP NAT14 CSNK2A2 HNRNPAB FBXO45 KDR NOL3 CHD6 THBS4 NOP10 BRD2 PCOLCE DNAJC13 NHLH2 SPARC B4GALT7 TXNL4A GUCY1A2 ASXL1 SLC37A1 EIF4E OLIG2 TUBB4A MAB21L2 ENOPH1 MEF2C SNX16 TPPP DCAF7 TCF20 TMPRSS5 EMSY LYSMD1 HIGD2A PDGFA MT-CO3 ACOX1 SAPCD2 ANKLE2 SALL1 CXXC4 FOXK2 AIMP2 CRYAB ATXN3 HKDC1 RIDA MDM2 ACLY FAM229B THAP11 GFRA1 CBX1 LCA5L NPTX2 ZNHIT1 INSYN2A FGF13 RAB23 HSPA5 RPL13 NDP EBP RASL12 UBE3C SHF COL9A1 LRRFIP1 NUPR1 MID1IP1 FN1 SPTBN1 ARHGEF4 LPAR1 BAHCC1 TMEM186 MRNIP LARP6 OSBPL10 EPDR1 ARMC10 NIF3L1 RFFL COG1 OLFML3 MRPS6 ASCC3 TSPAN9 RGS6 ATF6B MORN4 IRS2 PRKAG2 NDUFS5 DPP6 ZSWIM8 RABEPK ADH5 PLPPR5 MED30 LIN7A PRKRA JAG1 CEP41 RHOB TMED9 OSCAR GPR161 CRIPT MTRES1 EDNRA LETM2 CREBZF FAM168A TOR1AIP2 FAF2 GBA1 NIPAL3 KLHL42 TMEM47 GPD1L AKAP8 TMEM59L RGS10 HR VAT1 ZDHHC14 ATP6V1B2 SLAIN1 CHRNA3 STPG1 GLCE PTPN13 RRM2B HDGF YPEL5 ENTR1 VSTM1 ANKRD36 CEP152 MYO1B MESD ACAD8 NNT SMAP2 ZWILCH TRIB1 DHRS7 GPS1 KCNJ6 MAGI1 CAPN5 BBS2 MAGED4B SPTSSA ZNF184 CPVL ARL6IP5 PPP1R9B ELAVL2 DNAJA2 RCHY1 M6PR PPP2R5A CDC5L SIRPA ALDH1A1 RAB14 CD70 ITGA6 MAGED1 GCAT DNAJB1 SAT1 MAP3K11 GLI2 GRM2 EP400 SH3D19 MRGBP GJB1 PRDX1 MCM8 MAGOHB YLPM1 SCG3 ECT2 SLC27A3 CYP51A1 SENP1 CYP26B1 PLK3 PTK2 ZNF578 SLC20A1 PPFIBP1 PDLIM5 ABTB2 RBM24 NDUFA9 THG1L DPF3 SNX33 PLAT TXLNB LZTS1 MAPK1IP1L BIN1 AURKB NXN COQ9 KLF15 EFHD1 TENM4 TM7SF3 USF2 MED21 F3 LOXL1 CRIP1 PAPSS2 PTGS2 CAMLG ZC3H12B SYTL2 PJA2 XPO5 APCDD1 NSG1 ARL5A LRP8 CHRD NPAS3 SPATS2L CH25H SOX12 CEBPA FKBP5 CCND1 MACROH2A1 NEUROD2 MVK KCNK6 SERPINE1 USP20 TMOD1 CHRNA1 PLEKHG1 GMCL1 HIVEP3 DNAJC9 STK38L CALCRL PTPRA RPRML TMEM65 RFLNB SMC4 B4GALT5 VWCE MAP7D2 CCDC74A CYFIP2 RAB33B AKT2 FGF1 LRRN4CL MKRN1 TSN ID3 PLS1 NOP9 PECAM1 MREG SLC41A2 PLOD3 NOP16 GPR19 EID2B BDKRB2 TKT MED12L HNRNPA1L2 LMCD1 PLCG1 ZNF592 VDAC3 STXBP6 NECTIN1 WIPF1 IGFBP7 PHF10 PTPN9 MAML1 GPM6A HK1 LPP ADM ZNRD2 TOLLIP GGCX GABBR1 TMEM147 NAGK PRMT1 ATXN1 PSME1 POU2F1 MOSPD2 CD9 BBS7 BAX CAPN10 ADCY9 NEK6 HNRNPUL2 TGFBR3 H2AJ TCTN1 POLE LMO3 CACNA1A ADGRG1 AMPD2 TMEM161A JMJD1C TRAF3IP2 ZKSCAN1 TSPAN6 FANCE AVL9 ANAPC5 MON1A RCAN1 DTWD1 SERTAD1 SRPRB GAR1 SKIL ARL5B TCIM TPI1 KIAA1755 SIPA1L1 NUDCD2 SERPINF1 NTN4 NPHP3 NDUFA3 TFAP2A KCNIP1 NTM CREB5 NFATC3 LATS2 DDHD2 SMC3 NRBF2 ATP2B4 EMC8 CHODL SIDT2 CDC7 GCNT2 BCL2L11 TMEM26 MAF KCTD15 ABCB1 SH3BP2 NINJ1 TTLL12 MYORG TENM1 RGCC SLC25A23 ATIC DISP2 ZIC5 LPL ARID1B ZNF274 BGN GAS6 DSCAM TPM1 DOCK7 TRIM24 FREM1 BBOX1 TRPV4 RCOR2 SMARCD3 RNF145 KANK2 AUTS2 STAMBPL1 DCTN5 DCXR UBE2E3 ETFRF1 GSTO1 PBX2 WAPL SUSD1 CLINT1 MT3 SENP2 SLC30A5 CPE PLAGL2 MME S100A10 BLVRA ANKRD65 PPP1R3F SERPINI1 SLC12A6 C1orf198 SOWAHC GFPT1 GPRC5B NOG PPFIBP2 DNAJB5 TFE3 DGKD DNM1 TTC31 NEO1 BOC NETO2 TRMT10B GAL3ST4 LHFPL4 PCYT2 MT1X MTHFD2 SYNCRIP ENTPD1 BICD2 EHMT2 KCTD14 MT-ND1 IRX5 ZNF106 TSHZ2 RAPGEF5 PON2 EIF4EBP1 DKK2 UBAC1 STAM MGAT5 MLLT10 TSPAN18 TRIM7 G3BP1 TACC2 XPO7 ATG4C IL4I1 ACAP2 MRPS34 TNFSF13B NUMBL IFNGR2 COL5A1 GPM6B CLN6 IARS2 CSF1 LRP4 ITGB8 MLC1 EID1 KCTD10 ROR1 PHF20 NTNG2 GRHPR CHRFAM7A SVIL COBL CMKLR1 TMEM39A NUP153 IL1B NUDT6 DTD2 SMAD3 MID1 GYG2 PHB2 LAMTOR3 SOHLH2 FBL PTPRM MLYCD TOMM7 ATP5MJ SOX21 C8orf88 MYC NIN ZCCHC10 MTREX MRPL24 ADGRL3 AAK1 MAFA MYO9A GGCT RNF157 IGF2BP2 LIMS2 SYNPO PYCR1 MAP3K20 MT-ATP8 NRP2 SNAP25 TMEM98 CANX TMEM74 RUFY3 KIDINS220 AFF1 CTBP1 MTSS2 THAP3 UBD ZNF584 PRXL2C HMBOX1 PHKA1 CCHCR1 ARHGDIA TMOD3 UNC5C HOXB2 CRYBG3 COMMD4 DOCK10 NCOA1 SMS HMGCR NDUFAF8 CEP72 COL5A2 NAE1 ACACB MRPS30 FAM133A ETFBKMT ABCC3 INHBE EPS8 HOXB4 RMI1 CMTM8 CCN1 APLP1 XPO1 SLC29A1 DNASE1 SNRNP27 MYH14 DCTN1 RAPGEF3 ALDOC SLC45A1 TANGO6 ITPKC PLXNB1 COL26A1 LASP1 VEGFA TIGAR CDKN2C CMBL PPM1M PPL PLAA ENKUR PUDP BOD1 RNLS NOP2 DCLRE1C IFNAR2 ITGA3 ANKRD13A BAIAP3 RFX4 STK40 CXorf38 SMIM1 RAB10 HINT1 CENPS HINT2 FBLN1 ZCCHC3 MGAT5B RPS6KA1 DROSHA GPR63 DNM3 SPC25 OTULINL SECISBP2L SERPING1 LINGO2 ZNF48 LTBP2 MICAL1 CCDC14 HSD17B8 SUPT7L UBFD1 IFIT2 KAT2B TXNRD3 ATP1A1 SRC MNS1 RADIL FDXR MMP15 ASXL3 UQCRQ NDUFB4 APTX SCAMP1 WASF2 TNFRSF9 TERF2 UCN OXLD1 FRMD4B EFNA5 TSPAN33 GRIA3 CPNE8 TRIB3 SYNRG KCTD9 PPM1L CCZ1 CDK6 PGF COL5A3 APOLD1 SLC22A23 SENP5 ELF2 VCAM1 ERC1 MT-CO1 ZC2HC1A FXYD5 PRSS16 S100B TNC MEGF9 CADM1 TMEM50B RARS1 AHCYL1 NEMP2 VXN SELENOW ZNF428 MAPK6 MANBA CUEDC1 NUS1 TRAF5 NIBAN1 SNX17 NUDT16L1 IGFBP2 MT-ND2 TRIO EEF1A2 PFKP MYO1C MRPL13 NUDT11 AZGP1 NEUROD1 ANP32B WRAP73 VPS52 IER2 CHCHD2 FKBP9 MINDY2 POLD2 TPRG1L TLR4 PSMG3 SQSTM1 CYTL1 TXN TBC1D20 RGS9 CLCN3 CRYL1 TRAK2 GPI RCC1 SGCB SKP1 SH3RF3 CRLF1 NTRK3 CUL7 ABCA2 MASTL COTL1 BASP1 PCDHGB2 GATA3 PRC1 PDHA1 INTU MND1 APOO PRR5L SPRED2 MSH6 EN1 RBM22 GJB2 F2RL3 SLC35F6 BCL2L13 SYT7 AK3 SH3BP1 CDCA5 GRWD1 LEMD1 PGM3 ECPAS HSPA12A FOXJ1 HSPA9 GPANK1 CLCN4 ACTG1 EBAG9 ZNF10 JAK1 PAMR1 GSTM4 RBM3 NME1 CDH5 ARHGAP11A SLC6A6 POLR2L KYAT1 FEZ1 SYT17 LITAF GRIN2B ARAP1 GATB LYPLAL1 KIF11 KCTD1 IAH1 SLC67A2 ITIH5 CIAO1 QPRT SDHC MAP2K6 ITGAE SLK KIF9 FUT1 PPP2R2B DYNLT5 CBR4 FAM78A RNF175 ATP10A SRI CDKN1A ZNF142 RASSF4 FUT9 IER3IP1 CKS2 MRPL34 VPS4A UBE2H GIGYF2 GLTP UFSP2 CBLB SEMA4D NR2C2AP UTP3 NPRL2 KIF21A MOB1A CNTN1 HSDL2 ALDH4A1 KCNMB4 FGD6 HERC1 TGFB1 MRPS18A ITPRIP REEP2 RNASET2 CNKSR3 LRRC4C PABPC1L HIPK3 STK17A GRID1 GAL NTAN1 TIAM1 IFFO2 HIGD1A SEMA7A CUZD1 ZDHHC7 GGACT FNIP2 RAD54L SEC14L2 ADSS2 BCORL1 NHP2 FASN LYST POPDC1 RBFOX2 ZNF566 GNG7 ATP8B1 CD24 GPR37L1 CARD9 NPDC1 HARS2 TRAPPC2B LGALS8 SLC25A18 ETV4 HTRA2 TAPBPL ATP5PO H3C6 TMEM80 MFAP4 ZMAT3 FAM114A1 ISLR2 TMEM231 DYNLT3 TYW5 MAN1B1 NAA15 MLF2 TBCD SEC61B EPB41L4B HIBADH TLNRD1 CHST11 GLMP HADH EIF2AK2 HECA CYB561 ANKRD26 METRN MAP2K7 PRDM1 SDCCAG8 SHISA6 RASD1 PIGA CXCL10 SRSF6 SMC6 PTTG1 RAB15 PSMA5 NELFCD MAP2K3 LRRC8A ADPGK SDHB CSNK2A1 STRAP JDP2 CBFA2T2 SSBP2 CALM2 CIAPIN1 BTF3 COPS3 ITGB1 UGCG RIPOR2 BRI3BP SYT12 CCL7 FXYD2 ZIC2 SPTLC2 PCDH19 FIGN FOCAD MTUS1 DPP7 LMAN2 DDB2 IFITM2 GNPDA1 MCM6 DOCK6 SYCE3 BICD1 BHLHE40 SYPL2 IL10RA ZNF395 NCAPH PNMA8B LARS1 TTC14 ENC1 INTS12 KLF3 SPIN3 RPL26L1 ITGA2 HMGB2 MED29 COPS2 POLR3K COX7A2L BMF RSL1D1 LRRC73 MOCOS CHGB FAM120C UQCC2 C6orf47 DEK PCSK1 RAB40B FRAS1 FHL1 CROCC YPEL2 MRPL39 ACAT2 CRACDL IKZF5 ZNF268 DGCR6 BCAT2 ARFGEF3 SH3RF1 DIMT1 AGGF1 ISY1 YIPF4 EPAS1 TMEM54 LRIG3 FEZ2 TASOR2 UACA POSTN LRRN1 LYRM1 RNF213 IRF2 PLEKHA4 SRSF9 MYCL MMADHC ALMS1 MPV17L GRAMD1B CCT7 SYNJ2BP FNDC5 GSAP CCT5 KAT6B CCDC28B RNF11 IL20RA ALDH5A1 CTHRC1 ELOB PITPNA IGFBP5 PPP3CC COXFA4 COL12A1 PIGG POM121 LONRF2 HMSD RTKN2 LPCAT1 ENPP1 LRR1 FREM2 TUBGCP5 LARP1 MT-ND4L IL6 LIMS1 RRP1B DUSP26 CSNK2A3 TMEM229B SLC12A7 HOOK2 MAMDC2 KRT8 CLIC2 WWC1 CHI3L1 SURF1 PALM DAB2IP MGAT3 IRX3 BAIAP2 PSPH PIP4K2A DLD ATP6V1G1 SLC52A1 THBS2 NES COPS7A PTPN14 SDC2 DNAAF11 OLFM1 MRTO4 CLN5 NOAZFP IRF2BPL PLCXD3 PCDH1 TTC28 PDE1C NADK KREMEN1 MXRA7 TP53I11 NSA2 UIMC1 WDR31 ZNF423 KPNA5 NDUFS4 COX6B1 FZD1 WAC HCCS PTN SIL1 EIF3K CNIH4 SLC35A2 MGST1 IQCE MTMR11 NOS2 POLR2B EPHA3 TXNRD1 BACE2 DEDD PIR ITGA9 ALDH3A2 OSCP1 MYO5B TMT1B PIM2 LSAMP MTF2 CDH11 SDHA FAM169A GAP43 TXNDC17 SEMA6B UBE2J1 CCNL1 BZW2 CDK20 PSMA2 RAB3B DUS1L PLEKHO1 GALNT15 HDHD5 TAGLN2 ITGB4 CYB5D2 VAV2 LOXL2 GSTM3 CHKA ADAM33 MRPL32 FBLIM1 P4HA1 FAAP24 KLHL2 PDPN PPP1R18 C4A PRTG PAQR8 PWWP2A GSPT1 SIRT2 ARRDC4 ASXL2 UQCRFS1 CRELD2 KIAA1549L NDUFS2 CARD10 PCK1 NNMT TUSC1 HOXB7 RAB3GAP1 CLPTM1L RBPMS2 NAP1L3 FZD3 ADAMTS14 LYRM7 PCYOX1L MAPK9 CHMP3 GALNT18 HTRA3 NRM PLXNA1 AUNIP TCEAL5 RBM12B PGD PALMD PYURF ILK ZCCHC4 GPC1 DSE TSC22D4 KLHL12 COL11A1 FRMD5 TMEM267 FLNC GOLPH3 IGFBP3 ACSS1 BAP1 PTPN12 BAZ2B BCL11A SASS6 MELTF PARM1 NRXN3 TRMT13 PRXL2B RND1 H2AC18 UBE2G2 CPZ EEF1AKMT2 NUP210 LYNX1 ARPP19 DZIP1L BMS1 MAPK10 PTGIR CNPY3 ZNF292 TNS2 THOC5 DNAJB11 PTPRJ TEAD3 PITX1 ARL2BP SMYD2 MFSD2A RAMAC SLC4A4 RNF14 FOXP4 VPS26B SPTLC3 KICS2 BARD1 SYNJ1 ZMYM6 NUP62 KLF6 HDAC2 FAM120A TMEM130 PRRG1 MMP24 DUT CAMK2D NGFR POLE3 ADAMTS4 TUBB ATP6V0E1 TRAPPC6A SLC35A4 PRRC2C KATNAL2 VAX2 PLAUR MFHAS1 UBL3 SIAE CLMN ATAD3C SUB1 FLACC1 UHRF2 NDUFA2 KRT18 WWP2 COLGALT2 POLA1 BMP2K TRIOBP INSR MRPL22 CCT8 PHF3 EIF4EBP2 EEF1AKMT1 SLC22A4 NDUFB2 KIT TMEM9B DHCR7 UBQLN2 PID1 NOVA1 LY6G5B CREG2 NDUFB11 METRNL IQSEC1 GPT2 DTNA ACVR1 ZP3 ZNF287 LAMTOR4 SKIC2 MT2A DENND2B VDAC1 FAM20C PLXDC2 LIN54 MDH2 CCND2 EFEMP2 PRDM8 PBRM1 METTL17 RBFA CAT HDLBP PRKAG1 TNS3 SP100 SCN5A NAALAD2 FBXO41 OGA KIF5B RPL13A CIMAP3 ZNF497 PAQR3 GDF6 SKIDA1 MVB12B ZNF227 L3MBTL1 KLHDC9 SOS1 CARD16 SLC25A6 HMGA2 NUDT10 CACNB3 AFAP1 SLC36A1 MGST2 MTA3 P4HTM ENPP5 PKIA RBMX TSLIG3C INCENP PIMREG DMXL2 EGR2 FRMD3 APLN USP8 ARMCX2 THNSL1 DUSP2 EI24 SRD5A1 STON2 IRX1 OLIG1 MIPOL1 TRAP1 ZNF431 ERRFI1 FABP7 ORAI2 CKAP2L NET1 RAMP1 APRT COX18 MRPL36 HOXD4 PRR7 SIPA1 PLXDC1 ACTL6A BMERB1 CYBC1 ZFTA ITGA1 BPGM CLMP ZNF699 HDIP1 TBC1D9B NEURL1B ATP6V0B KLC4 FOXL2 NDFIP1 CACNG6 GAS7 CFI HSPH1 COPG1 PRRX2 CITED1 MTFR1L HSPA4 SYK MALSU1 FAM162A H2BC21 GALNT4 MAGEH1 GSTP1 HMGXB3 UBE2O NQO1 TBXA2R NXPH4 PSMB10 IL4R SCCPDH RPS19 SULF1 ERFE ECM1 TCF7L1 AATF NIP7 PSMD8 MAP3K13 CMIP PLEKHM3 MT-ATP6 PARD3 RPL18 BRD7 TCEAL7 KLHDC3 MTPN TGM2 MSX1 CD34 ABCG1 HSPA8 TOPBP1 PLEKHO2 ACKR3 C9orf78 CASP8AP2 ESF1 LTBP4 GNB5 KGD4 SAR1B DCTN4 WNT5A PCDH18 SDHAF1 DMAC2 TWIST1 CSTF3 TMEM41A RXRA TGOLN2 CDR2L SAMD5 PDCD10 SPRYD7 SLFN5 DPH5 HIC2 ROBO1 UBAP1L RUNX1T1 MAT2B NUAK1 TOP3B PRKAB1 BORCS5 C16orf46 MYLIP STK32B RBM23 RUFY1 PDZRN3 GCSH PNMA8A CABP7 RGS16 IFT74 AFDN CDC42EP2 PAX8 HABP4 ZNF766 TNRC6C MAGED4 EFNB2 SLC6A8 REX1BD RBBP5 SELPLG RTEL1 HIC1 AGO2 SORL1 MAST4 CEP70 PPP1R26 KLHL13 ATP5PB SEC14L1 CA8 FOXO1 PKP4 CTDSPL2 SPPL2A PCBP4 ANKRD36C SLC6A15 TNFRSF6B GK BAMBI SOD1 SLC25A36 RPP14 H2AC6 CKB CPEB2 GOLGA6L9 DOCK1 UTP4 HLA-F BCCIP WHRN COL6A2 POM121C TNFSF13 C1orf226 ROBO4 MAML2 WFS1 CA2 ADGRB2 HECW2 C4B SNX10 SNRPD2 CIB2 UTP15 TUBB2A IL6R PLD5 SAP130 WNK3 TUBB6 MRPS25 ARHGAP25 BRWD3 BUB1 SLIT3 C1orf54 ABR PRPF3 QSER1 IRS1 MCUB MSI2 CHST8 TMPRSS3 NAPEPLD PHEX TMT1A ZDHHC23 RRM2 ABCA12 MAML3 NAP1L2 ZNF418 CRB2 ZNF267 SCN3B ARHGAP9 PODN GCC2 MCRIP1 TMEM178A KIAA0930 PRICKLE2 SP1 HSD17B10 MT-ND4 MRPS12 NEUROD4 PITX2
Column: 41419_2019_1477_MOESM2_ESM.xlsx-G26_TMZ-SYMBOL
Caption: Next, we asked which of the transcripts are affected by TP73-AS**1**  SUP table 1

Paper: PMC6416247 (part 2 of 2)
